Gene lists read by software from the paper's tables and supplementary files (Rummagene). Names were converted to human gene symbols, whatever the organism studied; row order is not kept.

Genes (9): HLA-A, HLA-B, HLA-C, HLA-DPA1, HLA-DPB1, HLA-DQA1, HLA-DQB1, HLA-DRB1, HLA-G
Column: 12859_2020_3624_MOESM1_ESM.docx-0-Genes; 12859_2020_Article_3624.nxml--Genes
Caption: As shown in Fig. **1**  Additional file 1. SOAPTyping Supplement materials. Table S1. HLA molecules and the respective exon regions that can be analyzed by SOAPTyping. Table S2. Icons involved in the pane of Sample List. Table S3. Colors and their meanings in the pane of Base Navigator. Table S4. Detailed columns showed in the pane of Allele Match List. Table S5. Descriptions of each row in the pane of Sequence Display. Table S6. Descriptions of icons in the pane of Toolbar. Table S7. alleleTable. Table S8. gsspTable. Table S9. geneTable. Table S10. fileTable. Table S11. gsspFileTable. Table S12. sampleTable. Figure S1. The main window of SOAPTyping Figure S2. Best practices and proposed workflow for SOAPTyping Figure S3. Loading input file. Figure S4. An example exported report. Figure S5. Files required for database updates. Figure S6. The GSSP information window. Figure S7. Files required for GSSP database update. Figure S8. Allele alignment tool. Table S8. SOAPTyping results of 36 samples from UCLA International DNA Exchange. Table S9. The HLA typing results of 100 clinical samples. Table S10. The running time of 100 clinical samples

Paper: PMC7646500
